Paper: PMC10168521 (part 2 of 3)
Gene lists read by software from the paper's tables and supplementary files (Rummagene). Names were converted to human gene symbols, whatever the organism studied; row order is not kept.

Column: media-1.xlsx-GBM-gene
Caption: identified as “male-biased”, while those negatively associated with high TSI were identified as “female-biased” (**Supplemental Table 2**)
Genes (1467): PPFIA2 MLYCD DLK2 RPS4Y1 BCL3 GOLPH3 FGF13 RAB3GAP2 MMS22L KIAA1549 WASF1 ACTL8 AKT3 HOXC11 TCF25 ATG4B KIF5C PDZD7 AP3B1 MYCN NRP2 EPHB1 GRM1 ZNF600 GSDMC UCP3 RAB3C PHACTR3 FZD7 RS1 STMN1 ZNF341 TMPRSS9 SNX32 SLC9A5 PGP TBX5 GPR45 SPAG4 SPSB3 KCNK2 B4GALNT1 VAV3 TMEFF2 EMX1 SYT16 DOC2A PRRT2 GPX8 LRRC52 MLIP MFRP YBX2 TMEM196 OTOP2 KCNK9 CCSAP DBF4B DCAF4L1 ERBB2 PRDM11 TMBIM1 EVL PLCB1 KDSR ASRGL1 GDF10 SLC30A5 AIM2 TMSB4Y KLRC4 PCYT1A VSTM5 SHANK2 TLX1 RYR3 ZNF436 ZNF160 BAAT ZBTB12 ADAM12 CAMK2D TRIP6 GABRB2 ETV5 KLRC2 ASH2L MARCHF1 RPUSD1 RAB29 ANXA2 MAST1 PLGLB2 DNM3 SMS EDEM3 EPHA2 FAM162A NPHP4 CRYAB MON1A PKMYT1 SPRY1 PDK1 HBQ1 VIPR1 RHO P2RX5 PTPN9 SMIM15 PPP1CB WNK2 SNAP91 KANK3 MRPL28 UBALD1 MYOF CDC73 FADS2 DNAJC5G B3GNT5 GABRD CTXN1 EHD3 FCHO1 RFPL1 AGAP3 KCTD16 PKP1 ACSL3 GLT1D1 FGF17 KATNB1 TMBIM6 CPLX2 FXYD7 LIMS2 KCNB2 NEUROD2 RASGEF1C TEX26 TMEM169 LOXHD1 PTX3 C1orf105 FOXD1 CDH8 UNKL CCK TTC24 H3-5 ATAT1 NOL12 EFNB2 CAVIN1 CABP1 YPEL1 EFNA3 MYT1 CSMD3 CSGALNACT1 HOXC13 CAMKK1 CLDN20 ADAP1 RDH10 SSTR1 DUSP8 GPC2 PLA1A PRLHR MAPRE3 TMEM168 SIDT1 ITGAV PCDHGB1 TOM1L1 HSPA5 VN1R2 GNG13 RXRG FNDC9 CELF5 GABRQ PLCH2 HSDL1 ATP2C2 PPP1R1A P4HB SFTPC GOLGA5 RPS6KA6 C1S CAPN10 RYR2 CARMIL2 OXA1L EGFL8 C1QTNF8 TMEM132C MARCKS SEPTIN5 AMH TWSG1 TCTN2 NYAP2 PCDHB3 CCL19 GPSM1 DUSP26 SVOP ROGDI HES5 ARPP21 STK32C SDR42E1 RPS6KL1 KIAA1755 PKDCC ZNF821 MSN MYBPHL DPF1 RBFOX1 KHDC3L NEU1 FBXL15 ANO6 DACH2 PPP2R3B FRAT1 DUSP9 CCNG2 CKMT1B GALNT4 ZFP36L2 ZBTB49 SGSM3 DDOST CRHR1 ASPRV1 NR4A1 LRIT2 CLTC CD160 RAPGEF4 TCAF2 CELF6 MLLT11 PHACTR1 GNG4 TEDC2 ELFN2 PIF1 ZNF564 CCDC78 TTC39A CALCOCO1 HPCAL4 GBP7 TMCC2 PRKCZ BCL10 GPC4 SCNN1G PLA2G6 GABRG1 C6orf163 CPLX1 SHROOM3 LRTM2 LRRC1 ABCC8 PRKCG DAAM2 P2RX1 USP9Y INPP1 KCNH3 CHI3L1 FABP6 ERO1A TBC1D32 SLC39A14 MCF2 BRME1 UGP2 ITPR2 NPY1R REPS2 PGCKA1 CLEC4F PNLDC1 CEP112 HS2ST1 CDH22 ZNF513 TMEM151B P2RX7 PRY2 NAP1L5 TANK CLIP3 TAMALIN PCDH11Y SACK1G SLC16A8 ELK3 SCEL SOX7 SYT13 EVA1C RUSC2 BCL11A IRAK2 PDE1B MAZ KCNK3 NAMPT CHRDL1 ZCCHC14 NCSTN SRPX TNK2 MXD4 DGKI NEU4 CAVIN4 PYGL ABCC12 MYOT LAMB2 NEURL4 SHANK3 CDHR1 INA VIM VEPH1 CROT UBXN1 PAK5 RFPL2 NECTIN1 RNF146 ZC4H2 CBLN2 ANKRD23 GDAP1L1 GPR153 DIRAS3 ACOT7 SGSM1 ANTKMT NPM2 C1R NR0B1 SYT5 HOXD1 POPDC1 PCGF2 ST8SIA3 HMX1 IQGAP1 TRPM3 HOXC10 SCN3B SCNN1B SEL1L ZNF213 NSG1 SZT2 PTPRS COG5 MCHR2 TAFA5 DET1 RELL2 SHISA7 LATS2 CTSA HINT3 ZNRF1 CNKSR1 RAB3A YPEL4 RCOR2 AEBP2 WRAP73 OPCML IGFBPL1 ITGA3 RELN CBLN1 MMP14 ATP13A5 CBFA2T3 MYLK3 TNPO1 FSD1 EPHB4 MYB STX1B HSD11B1L CACNA1E SOX4 ITM2A MAGEH1 EIF1AX IGF2BP2 KCNK16 HES6 PAK3 MICAL1 GNG5 HOXC6 SWAP70 SLC7A3 HMGA2 USHBP1 EN2 CANX AK9 ANKS1B LAPTM4B ATP2B3 RBP3 PRDX6 GRB10 CATSPERB RALYL SEC24B GSX1 CACNG2 ACSF2 DIPK2A MCMDC2 LTA4H ANKRD34A CARD10 KCNK10 EFEMP2 PNMA3 AKAP5 GLCCI1 ITCH TNNT1 SYNGR3 LRRC4 DUSP28 SEC11A GLRA3 CDHR2 STMN2 BCAM FAM114A1 SYN2 SFPQ RTN2 ALOX12B SLITRK2 CRMP1 TMEM151A RNF122 RTN4RL2 TPCN2 HSP90B1 GOPC M6PR DNAJB5 ZNF248 AMPH LGI3 E2F2 AGPAT4 TVP23B EMP1 SLC52A3 EPS8L1 FHOD3 SCAMP5 TUBA3D ZNF488 DPYSL4 INSM2 SPATS2L EGFL7 USP43 SYAP1 ACOT6 JAM2 NLGN4Y ACAP3 HECW1 DLD VDAC1 PCDH11X SLC22A17 GALNT11 FAM89B FAM171A2 HAND2 CNRIP1 TLK1 RAMP2 RAB3D RASGEF1B CDKN1C ISL2 VPS26B FBXL16 SLC35F5 TAC3 PIK3R3 ZNF394 PHYH HOXC9 TAFA2 CPZ KLRK1 TFAP2A CASP8 ADCK1 DIPK1A SLC17A6 GDI1 MAP3K10 KIF26A APBA1 NSMF AMOTL2 CLDN12 XKR8 SLC22A3 TMCO4 ADRA2C HS3ST3B1 CDKN2D GBA3 DUSP4 WSCD2 CA5A KCNJ3 LRRC8B ING5 DPY19L1 KCTD12 ARHGAP33 NMNAT2 NEK6 TRAF6 DNAI2 BBLN KLRC3 C1QL2 UTY RHBDL3 PLCXD2 RNF187 PAK2 TMEFF1 FNDC3B KRTAP5-1 CRTAP SF1 ASIC3 SNX22 TUB PSPC1 NAV1 STRIP1 ASXL3 KCTD15 L1CAM BPI IBSP ARHGDIG FIG4 NKD2 SLC16A6 NGB GALM DDX3X STMN4 PUDP ADGRL2 DLC1 MANBA CLGN HR SYNPO2L CUX2 NETO1 NPPA PLA2G7 CDK5R1 TFRC PNMT FAM117B SPRY3 RRBP1 TNC CDH13 FAXC NXN SGMS2 BSN CALY ARHGEF2 KLHL35 YAP1 DLX6 LRP1 KDELR1 TMED10 FBXL6 CACNA1I SYP DLL1 P4HA1 CLEC2L OSBPL3 MIMS1 SOHLH1 NRGN PTH2R AIFM2 GPR61 CEP85 GPS1 RAC3 GPR63 NKD1 ENHO PCSK5 BCL2L12 WNT7B ALOXE3 NT5C1A VAX2 NMD3 PCDH15 IRX2 CERT1 RANGAP1 GLUL MEX3A RBM4 ROR1 USP22 ELMO1 PCDHA2 ZBTB18 PLPPR1 TAF1C GABRB3 TRIM17 CORO7 CELSR3 MAPK6 KDM1A AGAP2 HRH1 C11orf52 HEBP1 EPM2A COL4A3 PEA15 PRAMEF11 CBS MKRN3 STARD10 DLG4 GIPR CA12 RAB26 OR4N2 C2CD4D DHX32 ELAVL4 STXBP1 ADRA1B MAPK8 C1RL MAPK8IP3 PLIN5 GALNT14 MAGT1 RCAN3 UPRT HABP2 TDRD9 GFRA1 SMPD3 DEAF1 SCRT2 DLGAP3 FGF2 SNORC CDH3 SBK1 GPR21 TRO OLFM1 ZFP69B ACSS3 CCDC85A PGK1 KCNT1 RAB21 KDM6A SRPX2 ZFAND2B PCDHA3 YPEL3 TMOD3 LANCL3 KCNJ12 FLRT1 ADSS1 C6orf15 KIAA0513 STUM LRRC26 C1QTNF3 CASQ2 PLEKHG3 JPH4 ENC1 PPP1R3B INSM1 PPP1R3D KIF3A MRM2 SAPCD2 TTC9B FOXD4L6 MCF2L2 TNFRSF13C ADAM9 NCMAP EIF2S3 IARS2 CLDN9 RAG1 BICDL1 PCDH20 ISM1 TBP CCND1 LIMD2 KIF25 USH1C NAT16 FXYD2 SRSF12 EHD2 TMEM63C ATP6V1E2 CAMKK2 ANO5 FZD1 PSME3IP1 ZNF790 SEL1L3 MICAL3 KCNH8 MEGF11 RASL10A ARSK CHRNA9 LMBR1 TMEM88 CASP7 SEPTIN3 DNASE1L2 TEDC1 FARP2 CAST IKBIP PLOD2 PODNL1 SULT1A3 SHISAL1 LY6H TBC1D7 CKMT1A SEC61A2 UTS2R TSPYL2 PHKA1 GFM1 POFUT1 MYO1E XYLT2 STYK1 PDE1A EHD1 SLC44A5 RIN1 ATOH7 MESD ASB2 NRP1 MCUB TOX3 NOX3 LRRC8E FBLL1 NKAIN4 BRSK2 MIIP ATP6V1G2 CELF4 CCT3 PDE4B CSNK1A1 IGSF9 HSFY2 TP73 ACOT9 CRYBA2 SLC8A2 PLAC8L1 CANT1 GREM2 STRADA TCEA3 DNASE2 KRT7 DDIT4L SRRM4 SEC24A KCNIP3 SLC16A1 SLC12A8 ADM PCSK2 CYB5B SLC25A27 GAPDH WDR97 ADAMTS8 HFE TGFB2 PGA5 ATL3 PLCXD3 NPAS4 ROPN1 MEX3B RBM14 CHST7 CCDC120 KDM5D NR4A2 ARSJ ERI1 SYT15 MTSS1 BAIAP2L2 STAT5A TKTL2 SH2D4B TIPARP ATP10B UGT2A3 TMT1B FGFRL1 STK25 PHYHIP RGS9 MSMP ZDHHC22 SLC1A6 RHOD MAPK8IP2 KIF3C RFLNA MTMR11 RBP5 RIMS2 FRS3 PLXNB1 ZNF800 POLR1F RIPPLY2 SOCS3 NUCB1 GALNT7 DNAH2 VAMP2 ANKRD13B FGF9 SRCIN1 BCL9L MCFD2 LMAN1 USP6NL CALR ARSI DLX5 CD38 TBPL1 PDIA6 EIF1AY MYCL NT5E PDXP CHGA GAD1 AARSD1 PLCB4 HSF2 GPI SH2D4A POPDC3 PLPPR3 EPAS1 RUNDC3A KCTD4 SYNDIG1 EYA1 ORC6 PPP1R3C CDH2 ELAVL2 CNTN3 BASP1 C19orf73 ZNF442 HOXC8 RASIP1 TCTN3 COPS2 RECQL LARGE1 CHRNA4 HNRNPL SYT2 KRT83 PAFAH1B3 NEUROG2 MIPEP OR7C2 FAM133A KLHL1 IL1RAPL1 RAI2 NTMT2 GUCY1B1 SCRT1 BCAS4 SLC16A14 TAGLN3 CLVS2 IRS2 KCNK12 AMER3 CD200 ARHGEF17 EDAR SLC8A3 SLC6A13 RASSF8 PNCK MYT1L ETV6 SOX1 C2orf68 TUBA8 ZNF385B SCGB1A1 CYP27C1 SLC33A2 RAB3B CACNA2D3 LMO7 NKX2-1 FCGR2B C12orf42 ZNF74 DSCAML1 RAB9B STX1A ATCAY SPRED1 SLC6A12 MLLT6 MATCAP1 PDE2A BRSK1 ALK ZNF217 PC GSTA4 BCL11B MAPK10 FAM110A TRIM67 IGSF21 CYP4X1 PRKX NEUROD6 MAF1 DNAJC3 ANG GADD45A TMEM39B TMEM100 CACNA1A CDK14 SMOC1 C1orf54 TMEM31 AP3B2 ASB4 CLDN6 ELOVL2 SPRY2 LHFPL5 TTLL2 DTNB GRIK2 CARMIL1 GPAM SEPTIN7 GNG3 APOD KIF18B LDHA NRXN2 TPI1 CSDC2 LINGO1 KCNB1 EPOP ALCAM SATB1 PRRT1 SRRM3 NPY KY COL26A1 STAC FCHSD2 SLC14A1 RNF144A ARMC5 VSTM2B JAKMIP1 GRIN1 GRM2 PRSS12 HGFAC HRH3 SNX33 GYS1 P3H2 RTP5 KCNJ9 DPP10 C1QTNF4 BHLHE40 WNT10B ARL15 SCN2A DYNLT3 SLC2A1 FNDC3A PLOD3 TBL2 HSD3B7 TMEM35A RAB33A TSHR SPATA31C1 SLC32A1 ANKLE1 CELF3 DNAH10 SPHKAP RIMS1 MVD RAB22A ADCY5 PTPRT ATP8A1 RALGPS1 DNM1 CLIC5 MBD2 NUDT19 MRC2 PNMA5 KCNIP2 CLEC5A PLS3 GFOD1 CACNA1G PCSK1N EID2B CHD5 SLC25A22 CBX1 WWP2 DLL3 MDGA2 SH3BP4 TIMP1 ANXA1 NSG2 UPK2 CSNK1E DPY19L3 FIMP1 PPM1E KIF22 GPR83 KRT5 TMED9 GPR85 CA10 INSIG2 PRR3 ZFTA CLASP2 PTN MNMIP1 DSG2 ACTL6B SPRN PLEKHA4 NTN4 ANGPT4 GLMP CAMSAP3 PALM ABCA1 HDAC2 LMO2 ACSM5 PGA3 KIF21B SLC66A1 HCN3 ILKAP FAM20C SOX17 RAB13 TMEM121B ARHGAP29 CASP9 CHPF2 ZSCAN1 OXTR KCTD13 TEX14 GDF15 LPCAT3 SLITRK1 FXYD6 ZC3H12B AJAP1 PID1 CHST2 RTN4R ADAMTS20 DPYD SOX11 CBX2 KCNA5 FCER2 EPHB6 CA4 GFRA2 CNIH2 ATP6AP2 SEMA6B FUT1 NRBF2 CABLES1 KLHDC3 RPRM CLIC1 ZFY CRABP1 PDPN RXRB DOCK7 GPR137C MYO7B MREG CNTNAP5 MNX1 BRICD5 WDR41 C14orf93 RTKN2 CMYA5 C2CD2L KDELR3 DAPL1 KIF16B NUDT11 GABRA3 HES7 PDZRN4 SLC17A3 PPP2R2C CILK1 RIT2 CTIF TBL1Y ELOVL4 TAPT1 CDH18 ETF1 SLC25A10 RAB34 CIT LPAR4 CRIM1 RIMBP2 NECAB2 UNC5A FNDC7 HEXB CLSTN2 AFF3 NLGN2 ZNF470 ARHGEF9 SHD IQSEC3 GTPBP10 PPIAL4D PTP4A2 TFCP2L1 PODN IL13RA1 UGT8 ADAD2 SPTBN2 PDIA3 SLC4A4 MESP2 DBN1 BCL7A CAV1 SOX8 BCAR1 DAB1 PUF60 VIP LRRTM4 TINCR LHX4 ZNF816 PKIA ATL1 MTMR9 GADD45G PNMA6A KLF6 COPB2 IGFBP2 SNCG WDR27 GPR88 FGFR4 GPR179 NUTM2D HSPA12A FXR2 ATP13A3 RPS6KA3 TMEM170B SOX18 CYREN LGALS3 LIF HYAL1 EPHA10 FKBP9 SLC39A1 ANKRD30BL CYS1 NGEF FA2H CD300LG TEAD3 CHD7 CHD3 DPP4 BCAT1 KSR2 SLC25A24 FGD3 TMEM132B ZNF804A MFNG ACTA1 PLA2G5 DCX RAB27A GPRIN1 LRRC24 SLC2A10 RRM2 ZFX PRKCE MFAP1 ZNF34 JPH3 PGBD3 NCS1 GPR17 SH3BGRL2 COL8A1 KNCN BHLHE22 CCM2L CAMKV EFEMP1 DBX2 TCAP BOK SMIM3 GUCY1A1 ERRFI1 SLCO5A1 SLC35D1 TRIM46 DTX4 ANKRD34C ECEL1 PJA1 RBM47 MMP15 C6orf136 CALU GLB1 LSR FDFT1 MAP3K4 SLC1A7 NKAIN1 EFCAB5 PTGES2 FAM222A EYA2 FEM1C ST18 VSTM2L HDIP1 CHRM1 MAMLD1 TSPAN18 BACH1 DYNC1I1 RASL11B BLK HDAC4 AFAP1L2 CALM3 TNFRSF1A SPATA3 CITED1 LBR C1QL1 PJA2 MYADML2 KIT KHDRBS2 MARCKSL1 ARK2C CXCL14 APBB1 LPP VIPR2 PLIN3 RCAN1 CTRL PDZD4 PLPP3 SSTR5 ABCB7 DNAJC10 VWA5B2 LOC728743 RFFL MCF2L ACKR1 NOG ACVR2A CDC7 CD63 EBF3 CSMD1 MICU3 PRAMEF4 TCERG1L C2CD4C SLITRK4 EMP3 THRA ZNF76 SDR16C5 SUCLG2 TLCD3B SSR3 LRFN2 UBE2QL1 HES4 ITPRID2 BEST1 PDIA4 PSD STXBP5 RIMS3 CADM3 FAM228A DOK6 MST1R DGKE KLC2 SH2D3C FKBP10 FERMT1 DDX3Y CNTN1 UBE2T SLC38A8 SYT7 SHANK1 FEV FPGT ZNF12 LANCL1 NDN YJEFN3 SRSF2 CDH7 INAVA DYRK1B TMEM167B SLC6A7 SH3GL2 ACRV1 ACAT2 LRRC10B TSPYL4 CST9 C1QTNF1 PKM GRK3 SLC45A2 ATP1A3 SSTR2 SH3BP5L HSPB3 ANKRD6 PATE2 SH3GL3 TMED7 LRRTM1 ACTR1A

Column: media-1.xlsx-KICH-gene
Caption: identified as “male-biased”, while those negatively associated with high TSI were identified as “female-biased” (**Supplemental Table 2**)
Genes (54): AARSD1 SMOX CACNB1 RECQL5 LETM2 SNX30 TMSB4Y C6orf62 BBS5 SYNDIG1L DRAXIN MAPT FLOT1 RPS4Y1 XRRA1 NLGN4Y CDK5RAP3 TG KIAA1549L RAD51C EIF1AY SLC31A1 FRMPD4 PUDP GRIN3A METAP1D IQGAP2 CNTROB UQCC2 EIF1 UTY STARD3 TESC ZNF835 RPF2 EZH1 KDM5D ZFY CEP95 SLC26A4 SLITRK6 KANK1 RHBDL2 PCDH11Y KCNK3 CRMP1 EIF5 CCKAR DDX3Y CDC25B USP9Y TBL1Y ELMOD3 TRIM39

Column: media-1.xlsx-LAML-gene
Caption: identified as “male-biased”, while those negatively associated with high TSI were identified as “female-biased” (**Supplemental Table 2**)
Genes (2039): SLA2 AGAP4 GAB2 CEP152 PTGDS LRCH4 DCANP1 ZEB1 HOMER2 NRIP2 RPL39L ZBTB22 POSTN KIF13B FBXO5 LRRC56 HOMER3 POLM RAD52 A1BG POC1A SYT6 YOD1 SPDYE1 WDR62 ZNF18 DPH7 TMEM8B HSD17B1 TIMP2 MCRIP1 USP39 DNAL1 TYW5 CUL2 APOBEC3B TROAP MTCL3 MPC2 PLXNB3 CSNK2A1 LTF SNW1 ST14 ADGRG6 SRD5A1 FEM1B ATP10A MST1 KNSTRN LRRC7 GMPS TMEM253 HRH1 VTA1 CA4 SPDYE5 NFAT5 HIRIP3 CDK8 DEFA1B ZCCHC14 HSD11B1L AMN NDC80 MCM5 RNF146 KIF20A BUB1B FANCD2 SRRD ADGRL2 H3C6 CYYR1 SEPTIN6 USP44 PAM B9D1 DECR1 KAZALD1 PPFIA4 CD2AP VCAN SERPINE1 PAGR1 TYW1B LCN2 BAG4 TAFA5 VWDE CCDC146 UNKL NFYB ACKR1 SPAG16 TMEM108 PHLPP1 PRKDC INTS15 CMTM5 TBC1D2B PFKFB2 MRPL16 CTPS1 EPOR GUCD1 ADAMTS9 NKX2-3 TRAF4 ANXA1 PTPA ADIPOR2 NFIB ORAI3 MRPL32 PNPLA4 LYRM9 MEF2C TNNI2 NDRG2 WT1 NAB2 NUF2 SACK1D CACNA2D3 H2AC25 MYO1A PROCA1 IRF6 CENPE SPON2 REEP1 HSH2D EZR MCM2 ANKRD28 LYN SPAG5 DEPDC1B EIF1B ZNF44 DOCK3 EEF2K AMT SEC23B SPN CDCA8 EIF3D CPOX KDM5C EIPR1 SLC17A5 PRKCB GAL SIK3 CBY1 YWHAH KIF4A GRB10 CAPNS2 MYLK3 RNF182 GSR MICAL2 SPDYE6 SPTLC3 NMUR1 SEC31B RHPN1 SUPT16H MAP6D1 PSMD2 DRC2 PPM1K ZNF30 TRAP1 PIGZ AKAP17A ANKRD16 HDDC2 RMND5A TBC1D3 OGFOD1 FAM131A MDH1 CD47 NFIA CCDC107 C19orf12 PSMC3 ZNF500 HIVEP2 WDR27 MFN2 ZEB2 SLC25A37 CMTM4 CIP2A TMEM80 MAN1B1 SETD3 CHN2 SLC24A3 MZF1 FHL2 BRICD5 TK1 NUS1 PDE9A ERGIC1 CDKN3 RUFY2 TMOD4 IL6ST CNKSR3 PPP3R1 TLCD5 CLSTN2 COP1 PMM1 RNF138 COA7 CHAF1B MS4A6A UBE2C CENPO TXN2 MTHFD1 CEACAM8 CCDC24 SLC45A3 NICN1 MCM6 DNAJC8 DLAT TSPAN10 ZCCHC18 FANK1 KIF11 PLXNB1 FH IPO7 TMEM97 GSN NUSAP1 CYSLTR2 PRPF19 ACSL4 ZSCAN25 COX19 DUSP18 SLCO4A1 ADH1B CARMIL2 NKAIN2 TBC1D10C RTCB ITPRIP NICOL1 MTMR12 MDP1 CCNG1 SYTL1 KIAA0753 LRRC58 TOPBP1 ZNF580 SEC63 USP3 HBS1L KIF18B BROX FLNB ECI2 SLBP KIF15 ARHGDIB NDUFB9 VWA5A RABEP2 TRIM14 RAD23B SDHB LRRC36 PRKRIP1 PRPF38A LRRK2 APOBEC3C DHRSX RBM33 MRNIP CDT1 DAP3 TLR8 GHITM MYCT1 METTL22 TTLL3 GART CUX1 TRAPPC6A FUT2 MTHFD2 SDC3 P2RX6 BAG3 SLC25A25 KNL1 GAL3ST4 HADHA CCNE2 WEE1 ZBTB48 HAUS8 IGFBP2 SGMS1 PER3 CTNND1 ZSCAN23 KIF3A OTOA GNB1L CLMN CDK1 CTC1 RAB33A RUNX1 XIRP1 MTFR2 LRR1 MRPL15 NFKB1 CHRNB1 NRP2 CXorf38 MKI67 HILPDA PLCL2 HTATIP2 TSPYL4 TMEM38B C9orf40 AIFM1 ANOS1 NCAPH DPYSL3 HNRNPUL2 CDC5L IFT27 DTL MAP1A UBA2 TMEM106C TFAP2E CDHR1 BLM VNN2 PABPN1 H2BC9 SDHD CACNB4 KATNIP SAMD15 KRT8 TPX2 CBFA2T2 RDH16 SLC35G2 KMT5A SF3B3 FMO5 SLITRK5 MAPK14 AP4M1 CDCA4 SLC27A6 TMSB4Y ARHGEF10L KRT18 SCD AQP11 CNR2 MYL4 NR1H3 DIRAS3 KRT17 PTGFRN TUBG1 ANKRD23 PEAR1 SPEG USP35 COMT UBAC1 RALGPS2 CORO2B HTR1F GALNT2 CD1D NLRP7 ZFR CDC14C BTBD1 FBXO10 GDAP1L1 OTOF LENG8 COPS3 MMP19 ANGPTL1 ZNF425 TAP2 LZTS1 TRA2A GFM1 DDX39A NSMCE2 ZNF648 TYMS DDX3X DRG1 TENT4B GNG11 IPO5 NAA50 PLPPR3 CHAC2 GPR174 SLC25A15 WDR12 AGMAT NUP58 CGNL1 GPR157 EXPH5 PHETA1 STX3 BAIAP2 C1QTNF3 CCDC191 CDC25A RAD21 PROC GJA5 WDR5B LRP1 ZNF837 LRTOMT GARIN5A CENPM RAD23A TACC1 PLEKHH2 CENPL RBM6 SPNS2 SLC25A14 TDRD7 ZNF318 LUC7L3 ECT2 NUP210 FTO HERC5 CDCA2 CXCR1 MBNL1 TCF19 MICB NFATC2IP HAUS4 TRIP6 PRKX PTPN4 PALM2AKAP2 EFNA4 TTC21A ADGRE1 CFI DNAAF19 TCTN1 MAPKBP1 ZSCAN18 SERTM1 HLA-DRB5 TSPAN31 ESR1 MORN1 BOLA3 APOC1 PILRB GIGYF1 SLC7A1 PBXIP1 ITGB6 CS PTPRS ARL8B GLYATL1 PCGF3 PEX19 CALN1 SLC25A20 PIGR ADGRE2 HCK ARHGAP19 ZNF324 LMO3 VAT1 LEKR1 IKBKE MAPKAPK2 DLGAP4 ANKRD26 PGLYRP1 HSPA12B NUDT18 CCNA1 PTPRR PTGS1 LCNL1 EIF1AY ZNF609 ACO2 BRCA2 PSAT1 ABCD3 POLE2 SHROOM4 N4BP2L1 CD93 RHEX FAM47E ARAP3 ARPC5 ZDHHC2 VWA7 CD300C VSIG2 WWC3 CENPF LTBP1 C5orf22 ARL4C COG4 NLRP2 GNA15 PPIF ZNF219 OGFRL1 HAUS2 SPIN2A POLI ABCB10 SEMA4C OXCT2 RNF32 FNBP4 POLR2K FAIM VIRMA GCNT1 TMPRSS11D POLR2J3 ASB14 PI4K2B UBL4A COPS2 DDB1 PIH1D2 CUL3 ZNF785 SDHA COL2A1 DCPS PITPNC1 NRGN PKLR HOXB6 MLLT3 VSIG10 PGC HNF1A TAS2R10 TOP2A GLRX3 RPL4 PTPRCAP TACC3 KIF14 SCPEP1 SLC44A1 ANLN RECK OCLN MTIF3 C1orf116 PARPBP DYNC2I1 TMED10 BST2 DHRS1 ARL3 NOP14 LMF1 SOD2 RSAD1 NCAPG2 ENKD1 ST6GALNAC5 DHRS3 CNOT9 MTERF3 SAXO4 MORN3 ABI2 HMGA1 LRPPRC TBPL1 AUTS2 DST ZNF254 ST8SIA5 HOOK1 SCARA3 EXD3 PYROXD2 SLC24A1 NANOS1 SEH1L CDCA7 CFD CEACAM21 SLC9B1 FSCN3 AREL1 PTBP2 TUBA4A ALDH3A2 TIFAB RPS4Y1 ZFP91 GP6 FGR MPZL1 CDC45 CHMP7 HRC IFT43 CCL1 DIP2A EML1 TBXAS1 P2RY4 ZNF709 EIF2S1 CLBA1 ZNF138 ZKSCAN3 TDP1 MAOB CHSY1 RHOBTB2 CSAD PRSS27 IARS2 CALM3 SLC38A12 RGS10 CSTF2 VAMP1 WBP11 SIGLEC1 LRRC46 C8orf48 ATG4A IQCK WSB1 GPC2 ENTREP1 MBOAT7 SHISA3 TRIM46 CSE1L GRPEL1 RBM47 GNPDA1 KBTBD8 ANP32B DNAAF8 GNG12 OTULINL XPO6 MOCS1 TBC1D16 PTK2B PAK1 STX11 MAMDC2 APOL4 PTK2 NUMBL KIF27 ARHGEF12 UBR7 P2RY13 DNAH6 PHF21A UQCRH CYRIA NEK2 ZNF784 PLEKHF2 ELOVL5 CAMP HJURP MGAM ZRSR2 EVA1B ZFY NOXRED1 MMRN1 SRSF4 MELK SELENON B3GNT2 ZDHHC1 ELF2 TAS2R4 C16orf86 CTTN IL31RA VCL POLQ KIF4B CSDE1 EPM2AIP1 SLC25A32 MAS1 HPSE HADH SEPTIN1 CPA3 KCNMB1 CEBPD PRPS1 TMEM169 PINX1 ATP11B TCEA2 NCR3 GOLGA8B PMS2 CLTC UGT3A2 CPD RIPOR3 PLEKHB2 SLC12A8 YARS1 CLSPN NUP93 PLSCR4 DYM OLFM1 CEP55 SNAP25 CCM2 VRK2 ASCC3 ADCY3 GCH1 CCT7 RXFP4 WDFY1 ANK2 DNM1 CLGN RASGRP3 BMAL1 RTN4R RECQL4 CCNA2 FRMD4A CDH6 IRX5 EID1 SH2B1 ANKS3 F13A1 PTGFR ATG101 TICRR APOE ESCO2 TTK DYNLT5 NHSL3 DENND2C SKA3 TEC CDC42EP1 PHC1 ATL3 CEACAM6 NNT TSNAX SIRT3 ATP1B1 LRRC37A HIGD1A PARD6A DPF3 PSMD6 C20orf96 JADE2 ORAI2 FAM124A EIF5A2 TMEM254 TADA2B ZSWIM7 SLC8A1 GSTT1 SSBP2 STXBP5L CNTN1 CETP BMP2 JPH1 ARL17A CYP51A1 GNB1 HEXD CWF19L1 ATIC WFS1 TGS1 CDC25C AKT3 ATOX1 NOL10 PIP5K1B VANGL1 LRRC8D STIL UCHL5 ANK1 RFK DEK SLC43A1 NHSL1 DCUN1D2 CCT8 HLA-DRB1 PTCD1 AGAP6 LAMP5 SLC25A29 TCEA1 TSSK6 NHLRC4 ZNF554 SPINT1 PPT1 USP1 CSRNP2 SLC13A4 STARD7 IKZF4 NEXN ACTR2 ZDHHC21 ZWINT ZNF497 ITPKC ADAMTSL4 HEXB MLF1 STARD8 LUC7L GTPBP4 MAK NBN TADA3 ITGB8 SPATA2L GEMIN8 PRDM5 YBX1 P3H3 PRKAG2 IMMT SRP68 PRLR DHX9 KCNE1 CHRNA6 MICAL1 PAG1 POFUT3 ADAR SIAE MYO1H NIPSNAP3A C19orf44 AZIN1 GMEB1 GSTM3 H2AJ SGO1 EFCAB6 PSMD12 OGFOD2 LILRA2 DR1 BMP8B CCDC30 AGAP5 KCMF1 CCNB2 NHLRC3 RAB38 FAM167A SENP2 FAM186A SHBG LPIN3 DYNLL1 PGF RRM1 ANKRD55 CIT TBC1D12 WASF3 LMBR1L MLLT6 SGIP1 MTDH LSM14A CLU CTTNBP2 RRM2 DDAH2 TRIM2 GINS3 SNX33 GNG10 DNAJC12 C1orf216 HCAR2 ATN1 HMGCS1 WDR86 FOXN3 ADRB2 FABP5 ZNF431 MRPL44 PEX11G AUNIP AURKA PABPC3 KCNH2 ARSD USP54 STON1 THSD4 ABCD1 OXR1 ESPL1 CUBN ZDHHC8 NXT2 SPC25 NCAPD3 HMBS KCNH7 PALM GTF2B NKTR TMPRSS13 CLEC2B TLR9 PRR11 TNRC18 HMMR ABCC6 RACGAP1 GPR153 ZNF107 PNISR SERPINB2 CNIH3 FBXO42 MRPL37 GOLGA8A ATG3 TUBB DUSP22 ST6GAL2 PTPN11 EEF1G NLRP14 ATAD2 DLG5 LRP6 LACTB2 EEPD1 RAB11FIP2 IL17RE RNGTT IFT140 NFIX LRRC25 MREG STRADA CD55 TBCE KLF15 ADAM17 PRDX4 AGRN XYLT2 TBX1 ADNP2 GMNN CCR6 CLEC1B MRPL3 MYEF2 MMP2 ULK1 NBAS RRAGB OLFM2 ZXDC GPR162 IGSF8 LCP2 SELENOP POLR1E FZD6 ZFAND2B PTTG1 CYTH3 RABL2A RASSF7 MISP GMPR SHE NCF2 MND1 OAZ2 ATPAF1 PIK3R6 CPQ PHKG2 NPTX2 STON2 BBS9 PTPRB LIPH SLC71A1 PPP1CC XRCC5 CD2BP2 SLC25A28 AMMECR1 ZHX3 RASGRF1 SDCCAG8 CENPA GNAI1 SLC25A5 TFDP1 HDAC1 ITGAE PNPLA1 CKAP5 ZNF565 INCENP EED NPL LRTM2 FOXC1 AREG LRRC4B CYP2R1 SDF2 EDNRB CLSTN3 S100A8 POLA1 CD177 CD9 FAM193B COL4A5 TMEM42 OSBPL5 SHMT2 CCDC167 DEFA4 KARS1 SUSD1 ZNF70 VRK1 CKAP2L STK36 ZFPM2 FOXO1 F8 ATP5F1A CHEK1 USHBP1 ZDHHC5 DMXL2 IFNAR2 STEEP1 ZFX TUBAL3 IFT81 TMEM183A CIRBP GGT1 DDX17 AKR1B1 CRELD1 CTNNAL1 GGA2 CYP8B1 PARVA ATP2B1 GYPE HNRNPUL1 ARCN1 ORC3 PANX1 DNAH11 SLC35F1 CPM NUP160 IDUA VBP1 ITPR2 KCNIP2 MSI2 RNLS RIPK2 SHCBP1 MRPL13 SPATA17 TPM4 FGD5 GYG1 MPEG1 KHSRP SSH1 CCNE1 ALPL MYBL2 TARS1 C3AR1 FGFRL1 ABCC1 ZNF19 ORAI1 ENC1 DIPK2A DDX60L OBSL1 ZNF212 ACOT1 PIGG ZNF737 TPPP ACER3 GLP1R KIFC1 STOX2 DLGAP5 CHIC2 PENK ARHGAP24 DNAJC9 ZNF704 TPM3 SLFN11 SIGLEC9 CTNNBL1 RNF44 MAN1C1 WBP2NL SCUBE3 HLA-DQB1 RUMY1 DSC2 PNPO CACFD1 EFR3A RPF1 TRNT1 ARL2 TAL1 CD163 ELP3 SMC2 PHF20 ZNF655 XYLB CDKN1C RDH13 BLVRA MAPK11 FBRSL1 ATG16L2 ZBED5 NAALADL1 COQ10A ESAM SLC9A9 PDE4A ZNF823 ALG13 GPNMB LMLN TRIP13 PLXNA3 SUCLA2 TSPAN3 RNF125 DOK7 ZNF26 P4HTM OLA1 SULT1C4 ARMC7 ERO1B LILRA6 CPNE4 HMGXB4 SERBP1 TARP CHAF1A NUP155 GPR160 BUD13 ARF5 TRAF3IP2 CAPN10 ACOX2 LRRC23 MATCAP2 IL12A PDE2A NKIRAS1 ORC1 STOM BBS1 SFXN1 PGAM4 SEMA5A FOXM1 BNIP2 KIF23 CYB5D2 SUOX DEPDC1 PDHX TSPAN7 USP10 KLHDC8A NOL3 HAT1 PCMT1 EIF4B SERPINI1 SKA1 GPC6 C8orf33 MAPT NTN5 LMNB1 NTNG1 COQ4 GCHFR OBSCN CFAP73 RYR2 ZNF493 RALGDS KDR AHCYL1 POMT1 SCARB2 WDR13 COPA ATP8B4 FAF2 USP25 CDC42EP3 EPN2 DCUN1D3 ST7 MYO10 UROS MALSU1 ZNF395 AQP3 NUGGC UBTD2 FNDC3B MYO18A USP9Y GINS2 FANCI ATOH8 HPS3 F3 TCP1 SOX10 TBCK PRICKLE1 MCM3 NUCLEOLIN EGLN1 RAB5B DEMA1 PPP2R1B PABPC1 DENND11 ZMYM2 PLVAP NPHP1 CDC42BPA ICA1L ZNF443 CFAP47 DAPK2 NEK10 CCNK WDR73 ELOVL7 GLIS2 EI24 HEATR1 TMPRSS5 LRRC18 MRPS15 CCN2 CLIC6 SUMO3 TMEM53 TNFRSF4 TMEM178A DSE ARHGAP22 BUB1 CLEC9A ALAD THBS4 TEAD1 MRPS10 ZNF688 PIANP GTF2H3 CADM4 CD244 VMAC SAMD11 GPD2 CPS1 CXCL12 OAT C3orf18 HLA-DRA NMU BHLHE22 SFTPB ANK3 AOPEP SUV39H1 SYCP3 TMEM54 PTPN14 SSRP1 PRELID3B CAPZA1 RP9 CYP4F11 FAT4 ASPM KCNA3 CAPRIN1 SLC39A13 ZBTB7C MED22 MT1E SRSF5 CCDC40 PRIM1 NEK11 ELP4 LPCAT1 BIRC5 DSCC1 CISH RAB3IL1 FSTL3 IARS1 ATP5F1B ACTR3 PPIAL4D DKC1 BIK RRAGC ACAD11 TBC1D17 ZNF764 OSBPL6 IZUMO4 GSDMB BARD1 ORMDL3 SAP130 CAV2 YY1 ACAD10 TNRC6A CHPF2 TBC1D3B PRKACG ZBTB4 GALC USP42 NAALADL2 OPTN F5 ZCCHC24 GPR12 KATNBL1 KIF20B KLHL13 PSMF1 IGFBP7 SNAI3 MCM8 LILRB4 AURKB ZMIZ2 XG TTC36 CCR2 NCKAP1 DDX3Y PTK7 IL11RA CYTH2 UBQLN1 STK24 IRX3 ALDH2 NCBP1 SVIL APPL2 CKAP2 EPRS1 MTCP1 TRIM16 BAHCC1 LYPLA1 MANBAL MMP9 SLCO4C1 MS4A4A PHKG1 AEBP1 WFIKKN1 RAB3GAP1 DRC4 CCDC106 PROSER2 ATP6V1C1 PHACTR3 CDH24 EFHC1 CRTC3 ST3GAL2 TMEM150A NLGN3 NETO1 MCMBP SMPD3 DGAT2 POPDC1 TCEAL3 GGT5 BNIP3 KIF5A INTS10 HINT1 DNAAF4 HS3ST4 CAPS TRIM29 SMAD3 PJVK RUMY4 MMP8 ABCF1 QPRT RBM5 PABPC4 RBL1 TLN1 TPSB2 FBXO7 SUCLG1 MCUR1 CEACAM19 LYZ BEND6 KLF6 OLFM4 NDUFS1 COL19A1 SMTN TMSB15A WDHD1 GNL2 PDE7A TLCD4 ARHGEF33 IFT22 IL18RAP ARHGAP25 ING4 BRD3OS CEP89 SLC9A2 LRRTM2 TNFRSF18 IP6K2 KPNA2 CLCN3 NUP62CL ORC6 TPGS2 MECOM ZW10 HK3 SLC25A36 DARS2 MAVS NEURL1B RGS6 DYRK1B EPS8 SERPINB6 TXK ZMAT1 MTFP1 SP100 RIBC1 ZNHIT1 CHEK2 UBN1 PABIR3 TBC1D3H RGL1 EIF3L ZNF680 AIF1L DOC2A LIN9 EPB41L2 FAF1 TMEM106A ZNF74 RAB8A VWA2 SLC24A5 CDC6 ST6GALNAC3 MDGA1 PCNA PDSS1 PSMD1 IGHMBP2 ZNF589 NCAPG CEMP1 PNO1 USP14 CA1 PPP1R8 ZBTB39 HSPA2 PLK4 PIF1 PADI2 ZNF3 R3HDM2 ORM1 USP20 SF3A3 BEST2 RAD54L RAD51AP1 DCLRE1A SHB CLHC1 ZNF446 SLC41A1 PAK1IP1 DDX60 ADAM32 BUB3 SLC9B2 MAP3K10 EEIG2 ZNF575 MICU1 DONSON SPRY1 ERMAP SENP1 DYNC1I1 ARRDC1 FAM178B JMJD7-PLA2G4B STK39 TESK1 CAMK2D SLC22A3 BTN2A1 VTI1B CFAP36 ADD2 ARVCF SLC7A6 GPSM1 MLLT1 KATNA1 STC1 CDCA5 DTX2 PTDSS1 MMS22L TMEM109 MLLT11 ZNF445 GINS4 SPATA33 EBF4 LRRC26 ZNF853 RHOH SNRNP35 NRTN KCNK17 TIMP3 BMF H2BC26 PRPH PLPP3 LRRC19 DNMT1 MCU ZNF140 MLXIPL TNK2 AFG3L2 CERS5 SERPINE2 CTSC SERINC2 SAXO2 TLE6 TEX2 CDC20 PLPBP GPR146 BCOR ASAP1 TEKT2 SPACA9 NDUFS2 XPO7 SH3YL1 COA5 DCAF8 AMPD2 MCM4 NOL7 FANCA PPIL1 FHDC1 MCM10 DLG4 CCDC150 S100A9 FAM156A DOCK10 IQCN PIMREG MYO7A NSUN2 EMC2 RNASEH1 KLHL11 TAS2R5 FN3K KIF2C LYRM1 SLC25A4 OGA MEGF6 DHRS11 ADAMTS1 ARGLU1 SH3GL2 TRIM52 ZWILCH IGSF9B PANK2 LXN CLCC1 TEPSIN XPA MTMR11 CENPH GPRIN1 ZNF786 INPP5D CCNF SLC71A2 GRHL1 FNDC3A UBE2T ZNF875 FARP1 TESK2 LAPTM4A GINS1 RUNDC1 RBMS2 ARMC9 ASNS CHMP4C DNASE1 PDE6G CFAP58 IL12RB2 PRIMPOL CCL22 ENDOD1 ACSL5 RUFY3 STIP1 PLBD1 RAB27B RNF26 CERS4 FANCE LAPTM5 LRP11 MRTO4 DLX4 SLA SNX7 PRC1 HARBI1 NUP98 NAT14 GBA1 MYCN SPTB TFAM GFAP AQR CALCOCO1 NEDD4L DND1 SETD6 MDM4 SEC22B DIAPH3 NT5DC3 ANP32E RUMY2 IRF8 KPNB1 ZNF607 KIAA0930 NNAT CSNK2A3 UGGT1 HEMK1 RSPH3 FNBP1 PECAM1 NMI SPDL1 TBC1D1 CYB561D1 H2AZ1 KRTCAP3 CCDC152 ACOT2 OXA1L HDAC9 FXYD6 RAB2A TWIST1 BPI TIMELESS TMOD1 MXI1 ACIN1 GTSE1 STX2 PECR UBAC2 RPA1 MFSD6L RFC3 FECH MAD2L1 SRSF8 PEX7 ZNF367 KREMEN1 ME2 RGS3 PKD2 ELOVL6 EFTUD2 FZD5 CORT TONSL SMUG1 HUS1 SLC20A1 NUDT21 RABL2B RBFOX3 RAC2 PROM1 SIGLEC7 MDFI UQCRB WDR19 GLDN ABCD4 OAS2 SULT4A1 KMT5C ASF1B RNASE1 WASHC5 SNRNP40 DMTF1 PALM3 IL22RA2 ZNF789 BNIPL NTNG2 S100A16 ACAT2 UTP3 SERTAD2 GPR61 CKS1B TMED4 A2M SRPK2 GPX7 RCAN1 PCGF5 NEURL3 CDC27 CCNB1 MYO1B RSRP1 TRIM65 E2F2 GPR142 IQGAP3 PIGB UTY POLG2 CFAP126 MANSC1 CDC123 ZNF506 BMP1 TMEM94 EXO1 POLR1F PLK1 ADAMTS13 RSKR AKAP7 RPIA SLC35E2B ZSWIM4 WDR76 NUTM1 NANOS3 IL3RA WDR7 POLA2 TMTC2 SNRPA1 TGIF1 TRMT10B N4BP2L2 ZSCAN21 SYDE2 ZBTB2 TIPIN NCAPD2 RAB31 ARID5A SPA17 SLC11A2 QPCT GALNS OXER1 GDPD2 POLR3C RCOR1 KIF17 MECP2 RFWD3 UGP2 RTP4 IPCEF1 IL12RB1 MCTS1 ITGA11 SLC35D3 CCNL2 ASH2L KIRREL3 ATP1A1 RNF180 PRXL2A PARD3B SAE1 PSMG3 CD99 CLPB RPGR NDC1 SLC2A14 CDC42BPB SERINC5 RAD51 FLOT1 DGKQ TMCC1 CENPN KDM5D KIF18A CYP2J2 IL1RN METTL9 SNRPN ZNF804A HLA-DPA1 ABCC2 ZNF629 FBXO43 SPC24 DCLRE1B SLC47A1 S100A12 PDE6B TSSK4 CYRIB TACC2 CMPK1 IDS CFAP251 GORAB NUDT19 SGO2 HNRNPF MLC1 SAMD13 CEP19 PSMD14 LDLRAP1 NUDT13 ACSM1 DRC3 TMEM134 ZNF33A PTOV1 SNRNP70 JAG1 CNNM4 MTHFSD ADA RAB29 KRABD2 TNFRSF9 GDF1 MTA2 CLDN12 RAB28 SUSD3 PPM1G ANXA2R SNCAIP PSMD4 CYP19A1 TNFRSF11B RBBP7 CENPW TOP1 RCN1 FCAMR TMEM234 GUCY2C FEN1 SPATA6 FRRS1 SOSTDC1 HLTF RPAIN XRCC6 PPP2R2D TRANK1 MAP3K1 ACAT1

Column: media-1.xlsx-MESO-gene
Caption: identified as “male-biased”, while those negatively associated with high TSI were identified as “female-biased” (**Supplemental Table 2**)
Genes (7): APOO CA11 CD274 ACTR3B RHBDD2 ITGB3BP ST3GAL3
